Paper: PMC4031563
Gene lists read by software from the paper's tables and supplementary files (Rummagene). Names were converted to human gene symbols, whatever the organism studied; row order is not kept.

Column: 1471-2350-15-50-S1.docx-0-Gene
Caption: searched both from the PubMed database and by using SNPs3D and HuGE Navigator. Altogether **1**  Additional file 1: Table S1Candidate genes for kidney stone disease searched from PubMed, SNPs3D, and HuGE Navigator  Click here for file
Genes (100): APRT, WAC, TFF1, RAPGEFL1, CLDN19, KCNJ1, SLC26A9, SLC26A7, RASGRP2, GRHPR, CLDN14, SLC12A3, CYP17A1, RASGRP1, UMOD, CASR, NIT2, CAV1, PRICKLE3, SLC26A4, SLC2A9, SLC34A1, SDS, HSPG2, SLC3A1, TRPV6, SLC26A3, CDH1, CLCN5, REG1B, SYP, WNK4, REG1A, CYP1A1, SOD2, PLAU, GGCX, TNF, ESR1, AGXT, SLC26A8, HNRNPA2B1, SLC26A5, HAO2, MGP, KL, SLC26A1, BGLAP, TAP1, SLC13A2, FGF23, S100A9, SLC4A1, NAT2, CLCNKB, CAV2, SLC26A2, AHSG, IGF2, S100A8, LPAR5, CD44, VDR, SLC12A1, TGFB1, TRPV5, SLC7A9, S100A12, ATP6V1B2, CLDN16, F2, EGFR, ANXA2, MAST2, SLC26A6, TRPC1, GSTP1, HAO1, IL1R1, ZNF365, PLP2, HOGA1, FN1, CALCR, AMFR, TAC1, ORAI1, IL18, IL1B, HPRT1, AMBP, S100A10, EDN1, CACNA1F, IL1RN, AR, REG3A, SLC12A2, TAP2, SPP1
